Gene lists read by software from the paper's tables and supplementary files (Rummagene). Names were converted to human gene symbols, whatever the organism studied; row order is not kept.

Genes (221): AMBRA1 APOL1 ARNT ARSA ARSB ATF4 ATF6 ATG10 ATG101 ATG12 ATG13 ATG14 ATG16L1 ATG16L2 ATG2A ATG2B ATG3 ATG4A ATG4B ATG4C ATG4D ATG5 ATG7 ATG9A ATG9B ATIC BAG1 BAG3 BAK1 BAX BCL2 BCL2L1 BECN1 BID BIRC5 BIRC6 BNIP1 BNIP3 BNIP3L CALCOCO2 CAMKK2 CANX CAPN1 CAPN10 CAPN2 CAPNS1 CASP1 CASP3 CASP4 CASP8 CCL2 CCR2 CD46 CDKN1A CDKN1B CDKN2A CFLAR CHMP2B CHMP4B CLN3 CTSB CTSD CTSL CX3CL1 CXCR4 DAPK1 DAPK2 DDIT3 DIRAS3 DLC1 DNAJB1 DNAJB9 DRAM1 EDEM1 EEF2 EEF2K EGFR EIF2AK2 EIF2AK3 EIF2S1 EIF4EBP1 EIF4G1 ERBB2 ERN1 ERO1A FADD FAS FKBP1A FKBP1B FOS FOXO1 FOXO3 GAA GABARAP GABARAPL1 GABARAPL2 GAPDH GNAI3 GOPC GRID1 GRID2 HDAC1 HDAC6 HGS HIF1A HSP90AB1 HSPA5 HSPA8 HSPB8 IFNG IKBKB IKBKE IL24 IRGM ITGA3 ITGA6 ITGB1 ITGB4 ITPR1 KIF5B KLHL24 LAMP1 LAMP2 MAP1LC3A MAP1LC3B MAP1LC3C MAP2K7 MAPK1 MAPK3 MAPK8 MAPK8IP1 MAPK9 MBTPS2 MLST8 MTMR14 MTOR MYC NAF1 NAMPT NBR1 NCKAP1 NFE2L2 NFKB1 NKX2-3 NLRC4 NPC1 NRG1 NRG2 NRG3 P4HB PARP1 PEA15 PELP1 PEX14 PEX3 PIK3C3 PIK3R4 PINK1 PPP1R15A PRKAB1 PRKAR1A PRKCD PRKCQ PRKN PTEN PTK6 RAB11A RAB1A RAB24 RAB33B RAB5A RAB7A RAC1 RACK1 RAF1 RB1 RB1CC1 RELA RGS19 RHEB RPS6KB1 RPTOR RUBCN SAR1A SERPINA1 SESN2 SH3GLB1 SIRT1 SIRT2 SPHK1 SPNS1 SQSTM1 ST13 STK11 SUPT20H TBK1 TM9SF1 TMEM74 TNFSF10 TP53 TP53INP2 TP63 TP73 TSC1 TSC2 TUSC1 ULK1 ULK2 ULK3 USP10 UVRAG VAMP3 VAMP7 VEGFA VMP1 WDFY3 WDR45 WDR45B WIPI1 WIPI2 ZFYVE1
Column: aging-12-102715-s003..docx-0-Gene_symbol
Caption: The expression level of each of the 222 ARGs reported in **Supplementary Table 1**

Genes (88): AMBRA1 APOL1 ARNT ARSA ARSB ATF4 ATF6 ATG12 ATG16L1 ATG16L2 ATG2A ATG2B ATG4A ATG4D ATG5 ATG7 ATG9B BAG1 BAG3 BAX BCL2 BECN1 BID BIRC5 BIRC6 BNIP3 BNIP3L CALCOCO2 CAMKK2 CANX CAPN1 CAPN2 CASP1 CASP3 CASP4 CASP8 CCR2 CD46 CDKN1A CDKN1B CDKN2A CFLAR CHMP2B CHMP4B CTSB CTSD CTSL CX3CL1 CXCR4 DAPK1 DIRAS3 DLC1 DNAJB9 DRAM1 EDEM1 EEF2 EEF2K EGFR EIF4EBP1 EIF4G1 ERBB2 ERO1A FADD FAS FKBP1A FKBP1B FOS FOXO1 GAA GABARAPL1 GABARAPL2 GAPDH GRID1 GRID2 HDAC1 HDAC6 HGS HIF1A HSPA8 HSPB8 IFNG IKBKB IKBKE IL24 ITGA3 ITGB1 RACK1 SUPT20H
Column: aging-12-102715-s001..docx-0-Gene_Name
Caption: ARG members (80%) show the significant differential expression (p<0.05) between KIRC and normal kidney (**Supplementary Table 2**)

Genes (88): ATG13 ITGB4 ITPR1 KIF5B KLHL24 LAMP1 MAP1LC3A MAP1LC3C MAP2K7 MAPK3 MAPK8 MAPK8IP1 MAPK9 MLST8 MTMR14 MTOR MYC NAF1 NAMPT NBR1 NCKAP1 NFE2L2 NFKB1 NKX2-3 NLRC4 NPC1 NRG1 NRG3 P4HB PARP1 PEA15 PELP1 PEX3 PIK3C3 PIK3R4 PINK1 PPP1R15A PRKAB1 PRKAR1A PRKCD PRKCQ PRKN PTK6 RAB11A RAB1A RAB24 RAB5A RAB7A RAC1 RAF1 RB1 RB1CC1 RELA RGS19 RPS6KB1 RPTOR RUBCN SAR1A SERPINA1 SESN2 SH3GLB1 SIRT2 SPHK1 SPNS1 SQSTM1 ST13 STK11 TBK1 TM9SF1 TMEM74 TNFSF10 TP53 TP63 TP73 TSC2 TUSC1 ULK1 ULK2 ULK3 UVRAG VAMP3 VAMP7 VEGFA VMP1 WDFY3 WDR45 WIPI2 ZFYVE1
Column: aging-12-102715-s001..docx-0-Gene_Name_1
Caption: ARG members (80%) show the significant differential expression (p<0.05) between KIRC and normal kidney (**Supplementary Table 2**)

Paper: PMC7053637
